Gene lists read by software from the paper's tables and supplementary files (Rummagene). Names were converted to human gene symbols, whatever the organism studied; row order is not kept.

Genes (10): CAT, GAPDH, IL10, IL17F, IL2, IL22, IL6, MUC2, OCLN, TJP1
Column: main.nxml--Target_gene
Caption: were also quantified. All oligonucleotide primer sequences used in this experiment are shown in **Table 1**  Quantitative real-time PCR oligonucleotide primer sequencesGAPDHJAM-2OCLNZO-1MUC-2HMOX-1SOD-1CATIL-1βIL-2IL-6IL-10IL-17FIL-22TNF-αIFN-γ

Paper: PMC10033313
